Paper: PMC9296070 (part 18 of 21)
Source: Rummagene, which extracts columns of genes from supplementary tables. Genes are given as human symbols even where the study used another organism, and not in the table's order.

Column: cd-21-0291_supplementary_table_1_suppst1.xlsx-GBM065_Re-3-SYMBOL
Caption: Click here for additional data file
Genes (1570): FGD5, SUV39H2, NIP7, XDH, APOH, SNAPC4, MEGF6, NUP107, EGFLAM, LRRK1, DYRK3, OBSCN, DLG5, CACNG6, ZNF687, HVCN1, MRPL37, ZNF382, HECTD2, TCP11L2, RAB6A, KRI1, SNAPC2, TRAPPC14, RAB10, C1orf167, OR2M4, CCDC7, KIF1A, MS4A2, CNOT1, TYRP1, LLGL1, LRRC8E, MROH2B, SULT6B1, OR5K1, CAMKK1, PNPLA3, MCFD2, BTBD7, DENND1C, PTGES3L, DNMT3A, PISD, RHPN1, UBALD2, UPF2, PCSK9, ZNRF3, COL5A1, FZD9, KANSL2, OPA3, ZNF862, SLC38A2, SLC2A7, MDC1, MED30, NR2C2, POLR1A, ALOX15B, ECI1, LPCAT4, RGPD3, TTC17, IL10RB, VANGL2, ZNF880, KL, FLYWCH1, SLC39A7, RFXANK, ATRX, CNOT12, PLEC, RDH5, ITGA3, SLC24A4, PRG3, SEMA6B, UTY, CEP19, PREB, NFIC, BMP1, COL9A2, SMOC1, NDST1, FBXO42, NAA30, DAB2IP, UBQLN4, NPTXR, PATZ1, ST7L, FCGBP, TNR, C4orf36, SNX21, GON7, COL28A1, UPP1, BFSP2, NEDD9, BCL2L2, TAMALIN, CENPT, USP36, SLC44A3, APCDD1L, BLTP2, CHD4, ZNF423, TAB2, PELP1, CSNK2A2IP, FAM13A, NLGN2, EPAS1, KCNQ2, PLEKHA8, GALE, PBX2, EPS15L1, CDC6, KIR2DL3, NEK10, ADAM11, GPR161, APMAP, L3MBTL1, NR3C1, TMX2, ZNF394, MCMBP, RBFOX3, ITPR2, ELF4, SLCO4C1, ACTL6B, STRA6, COPB2, AEBP2, SPSB2, NPNT, REV1, EPG5, TMTC4, KDM5C, SLC15A3, TGM5, MAPK13, MYO9B, PKD1L1, TIMP2, RBM33, MINAR1, PPP2R2C, FLNC, PPP1R12A, PPP1R15B, AFF2, TRMU, SPATA31F1, FANCG, CAPZA1, IGSF22, CSPG4, NUP98, CHST3, FRMD4A, NEK8, CCM2, CBX5, RASAL3, MTMR3, SLC27A4, INPPL1, LTBP3, UPF1, ST6GALNAC2, SFPQ, ARL6IP4, IL6, SERPINA11, DELE1, IL10RA, XPC, EHD1, C8orf82, ZBTB46, GNL2, SBNO2, SLC26A7, RANBP2, CIMIP4, ADGRF3, KRT34, HTR6, PRXL2A, ACACB, ZNF396, MDP1, AMER2, FCMR, NPR1, DLG4, RYR2, SETDB2, LRP11, GPC1, DLGAP4, DPYSL2, SIX2, PSMD14, RD3L, DPAGT1, ZNF428, EMILIN2, PHC1, TOX4, SLCO2A1, ATF6B, PON3, CSMD2, EPHA8, PHYHIPL, DOCK10, ZNF232, KIF7, ZNF746, INTS6L, SOX21, RPS6KA5, CLEC4F, VTI1B, RPL3, TMEM67, TENT4B, TPM4, RASAL1, CCDC110, PI4KA, EP300, MARCKSL1, CDH17, ARHGEF7, CCDC120, NFASC, MYO10, HERC2, LCTL, DRC5, ZNF439, ARHGAP11A, PLSCR3, CHPF2, NR1D1, NPIPB15, HDLBP, STRN, MACF1, MSH6, LURAP1L, ZNF225, R3HDM1, ARC, PNPT1, STK11, SND1, NCAPG, CILP2, CXADR, RHBDD2, TNFSF18, SERPINE1, DNAJC1, ACSL3, CBX4, FBLN5, SLC9A2, KANK1, CLIP2, FMNL2, NHSL3, SEZ6L, CCR8, LRTM2, MRTFB, MAST2, ZFP57, PCDHA1, EXTL3, FRMPD2, PRSS35, CFAP36, AKAP8L, KLHDC1, CFAP74, PIGQ, SPATA4, KIF1B, ACE, DHX58, ENPP3, ADARB2, NFKBIB, RAB11FIP1, PIEZO1, P3H1, COQ8A, SLC2A8, C12orf42, VPS9D1, KRTAP10-7, BCL7B, FARP1, NCAM1, ST3GAL4, FRMPD3, RBL1, DUS1L, NFATC1, F8, TMEM53, MECP2, KCNA2, ATXN7, NXPE3, FRMPD1, GTF3C5, SP8, CLIC2, KLHL5, LFNG, KLHDC7A, YTHDF1, SLC6A14, MYO3A, ZCCHC2, RAD9A, RNF145, ARHGEF9, ILRUN, UFL1, GJC2, SH2B1, NOMO1, SPOCD1, PXDNL, MEP1B, LAMA5, PAPLN, LHX2, TESMIN, PTPRA, RAB3D, SPATA31H1, RPA2, RELN, KIF4A, CD209, CACNA1I, DNAAF1, PPOX, MED12, PRAG1, SESN2, WNK2, ACSS3, OR10A2, SHISA9, ZC3H12D, ANKH, TUT7, NTN1, ITGA7, TWIST1, CDH16, CGB2, LIPE, RCOR1, PEX6, SRXN1, C19orf44, OSMR, RANBP6, RALY, NRDC, DGKH, ACACA, ZNF443, NHP2, CNGA3, BRAF, CEP152, SHD, PHKG2, DNAI3, RNF149, CELSR3, RTN3, LMO7, NR3C2, NKD1, ATP5F1A, MRPL17, NOL4L, CHST7, RUNX1, PTPDC1, HINT2, TNS1, SSTR5, SPATC1L, MCMDC2, VAV3, NRTN, TNPO3, VPS18, DHRS4, ARFGEF1, ZNF710, ITGAM, BRD8, AGAP1, SLC39A4, ALDH2, CYP2J2, B4GALT6, PALB2, C1QL4, BICD1, KRT222, MLH3, HCN4, ZXDB, CEP131, THAP5, BIRC2, TKFC, HNRNPU, TNNI3K, PRKD1, H2BC14, G6PC3, FDX2, SLC13A5, FOS, MAP4K4, FKBP4, OTOF, UGGT2, MST1R, THOC6, BTD, OCA2, PCDHGA2, TRPV2, RUVBL2, HDAC2, ITGA2B, MAGI2, XPO4, NUP37, DDR1, PAK6, USP24, IVL, AKAP13, ANKRD44, FAM193B, GBX1, TRANK1, DBF4, PRKCE, TOP2A, GAREM2, SLU7, MFHAS1, NOTCH4, NIBAN2, DENND4B, MAP3K12, AIMP1, TSHZ1, SLC39A8, RTL10, GTSE1, EEF1D, LCAT, PHKB, TTN, MUC17, PCDH12, EFS, IPO9, PCGF3, SEC14L3, XYLT1, TCF15, PIGS, CALM2, PLXNA2, PRKAA2, CCDC178, TCF7L1, ADNP2, H1-2, COL14A1, OR10V1, MMP23B, CLEC16A, ZKSCAN7, PPP2R1B, MXD3, ROBO4, ATXN2, HAPLN3, ACAN, ATF4, HEPACAM2, PLXNB2, VPS53, AHCYL1, PSAP, ZNF534, BUB1B, QRICH2, CREBBP, ARMCX6, PRSS23, ESRP1, ANKRD11, SMTNL2, RIPOR2, PNLDC1, XAF1, DDX41, IGF2, USP49, PSD, IMPDH2, METTL25, GPR108, ATXN2L, KLHL25, F10, DNAH2, ZNF629, EPC1, UGT1A7, PCLO, FGD6, MAP1LC3A, SLFNL1, FASLG, TTC24, ZC3H12A, KANSL1, NOD2, MICAL2, SFMBT2, STIM1, LRP8, IMPDH1, FEM1A, GALNTL6, ZFYVE16, CYTH4, CDH4, DGKB, RRM1, TBL1X, PXDC1, KIF2C, SERINC1, NFKB1, GLB1L2, NDUFAF1, HNRNPC, MRPL24, MFN2, SLF2, ATP6V0A1, ATG2A, SPNS1, ELP6, POU3F1, PRKDC, TRIM67, SRA1, TMEM265, FAAP100, SPR, PTPRM, ARID1A, FOXI3, ATM, HSF4, MAN1C1, CNMD, LTBP1, MYH9, AR, JUND, CST6, TP53, PCOLCE, ZNF853, USPL1, CEP78, NELL2, EPHB2, TMEM181, SH2D5, ALX1, KLF16, TIGD5, CEP72, MIB1, CYBRD1, RPGRIP1L, DCTD, RYR1, CAMK2B, EGR3, IRF2BP2, LRP10, ADORA1, NAV1, CTCFL, NR2F1, NRF1, FUT4, ARHGAP23, ENKD1, VIPAS39, UFSP1, BOP1, ZMAT5, WNT2B, DEGS1, KAZN, NBAS, HTT, TET3, ZNF142, TOPBP1, SRF, CRTAC1, HERC6, PARP8, NR2F2, SERPINB6, FOXO6, PRSS50, NQO2, ANKRD13D, CGAS, TUB, TFG, FAT2, SPECC1, PRTFDC1, CDCA2, TGS1, ANK3, BBS4, SV2A, DIDO1, FOLR3, ZNF735, DZIP1L, CPLX1, CHRNA2, CD81, MAP3K21, TMCO1, INHA, MLF1, DYNC2I1, SCN4A, PHIP, ZNF600, CHRNE, PNPLA2, GUCY1A1, ZNF697, SHISA7, GDPD1, EPB41L4B, CNTN1, GON4L, AASS, ZAP70, DGKI, HECTD4, NCAPG2, CFAP65, LRRC74A, CCDC149, ZBTB33, RBFOX2, PACS2, FOXB1, LTF, RANBP9, ZFYVE28, XAB2, VWA1, SLC22A8, DSTYK, MTHFD1, RNF123, LRP3, ZNRF2, A4GALT, GIPC3, REV3L, SLITRK2, MAGEL2, KCNIP1, VWA5B2, IL17RD, STON2, RECQL4, PNKD, ZNF576, PPP1R12C, SENP6, RXFP2, AARS2, PCDHGA1, QTMAN, ZNF490, EML1, GLS, SLAMF8, ABHD16A, PLEKHG4B, VPS37C, TNN, ENTREP1, FBXO30, MYO16, PRR35, LNX1, FES, CCDC177, MTCL2, SLC38A1, CEP250, PCDHGC4, EPHB3, PLAAT3, ITIH6, MBD1, GOLGA6B, P4HB, CA12, KMT2C, RASGRF1, PARP12, GABRG2, SMG7, KCNC1, CASKIN1, TMTC1, SCAF8, AHNAK, DDX27, ANXA6, FYB1, PRUNE2, TJP1, MYH6, AJUBA, ACAA1, CLPTM1, FAHD2A, MROH1, PUM1, TGM6, UACA, FGF1, ATP2C1, TIMP3, UNC79, MTHFSD, CUL4B, ALPK3, SMAD1, RASSF10, METTL23, CNPY3, TPPP, UBE3C, ADO, DEF6, NEB, RDH12, DST, FAM186A, PANO1, AHCYL2, TOR4A, BAIAP2L2, STARD7, ZNF554, AMPH, INTS2, PALD1, IGFBP1, TBL3, PPP1R18, VWA8, CLMP, AGAP6, ADGRB2, ADAM28, MTSS1, LURAP1, BAIAP3, CDKN1B, MAP1B, EIF2B2, GZMM, PMS1, TFR2, SYNJ2, KLHL23, ZNG1E, ARIH2, OR1L4, TRIM11, MGA, MYO5C, ADAM8, CCDC17, HNRNPL, DNAH11, CCNL2, PTGR3, SYNE2, ITIH3, LSMEM2, MTMR10, FER1L5, CCDC9B, CRAT, LPL, LY9, IBTK, PNISR, CDH26, FRAS1, FAM171A2, SPEN, THAP4, IKBIP, BRPF3, CCDC50, CRYBG1, KLHL22, RAB40C, KCNH3, SESN3, ADM, BARHL2, COX5A, PNPLA5, MRPS14, RPL19, ZNF197, OTUD7A, AACS, MAP3K20, EFNB3, DAPP1, CPNE4, TUBGCP6, DTX1, REXO1, PLXNC1, FAM120B, HSPA2, ABHD15, ZNF426, TINF2, UBQLN1, GGT5, TAF6, TACR3, ERBB2, CSRNP1, ABHD17A, MUC5B, ARHGAP5, LRRC28, NCLN, MYO18A, MYH7, CAMSAP2, NEFM, GNPTG, UBIAD1, P2RY14, LRP6, ESRP2, ZNF107, FANCA, SUGCT, PDK4, NOTCH1, PRKD2, AOX1, ARGLU1, HIF3A, RUFY2, RAB11FIP3, PRPF19, SCARA5, LARP1, MPRIP, PRRT3, CILK1, OR7C1, GRSF1, HK2, SLC35C1, GLI4, ALPK1, FAS, PGM2L1, PIK3CD, NOXRED1, PKD1, GIT2, NIPAL4, SACK1E, SPTB, EP400, TMEM65, CDC42BPB, MNX1, NWD1, HERC1, DNAH1, CEBPA, TBXT, ARFGEF2, VIRMA, BTNL2, KMT2B, KIF19, DLK2, SLIT1, ST6GALNAC5, OBP2B, ANKFN1, APPL2, SEMA4A, CAMTA1, MAX, LRRIQ1, PSTPIP2, LARGE2, OIT3, MYLK2, TENM3, CENPV, STK32B, FAT1, TPCN1, ABCB11, NDFIP2, CD33, EMC8, NANS, GSE1, ZNF33A, LOXL2, ZDHHC7, TARBP1, UTP3, PAWR, ARFGEF3, ZNF287, PACRG, SCX, LIMA1, CAPN10, C11orf16, PPP2R3B, SIRAL1, TRIO, SLC9A3, MTHFD1L, NDUFAF2, NCKAP1L, NKPD1, MGAT4C, SLC10A2, YDJC, UNC13C, LAMP2, RTL1, SULT1C4, TRAT1, GCN1, PPP1R21, FADS3, EPHA1, SMPD3, SPZ1, RBCK1, DMWD, CRB1, LMNA, MEI4, NEDD4L, GNA11, TMEM121B, TNFRSF10D, THOC5, COL20A1, TIPARP, GDF15, UNC45A, NDUFAF3, NAPRT, TIFAB, CLU, DYNC1H1, TIMD4, RFX7, DVL3, MCC, DDI2, ZBTB9, ZHX2, PACS1, MGAM, MLLT6, PRND, REN, USF3, HSPH1, SLC11A2, ALS2, NCOA6, EPHX3, ZBTB5, TRIM41, DICER1, PLIN3, ARHGEF16, ARMC2, ZNF449, LIN9, FHIP2A, KDM3B, CCDC57, SPATS2, PCK1, CMTM7, CECR2, C1QA, TIMELESS, DPP4, KLHL38, PLA2G3, KASH5, PPP1R13L, SATB2, FADS2, PSMD2, NFE2L1, ATP6V0A2, OSBPL6, DSC2, SLITRK5, EIF3F, TUBD1, TAF1, PCNX4, DHRS2, ROBO1, TXNDC2, RFC1, TACC1, FRS2, NUP210L, FEN1, SLC35E1, FRMD3, NRG1, CUZD1, CTTNBP2, PCK2, BCORL1, ENDOV, GPM6B, CCNJL, ADAM22, CCKBR, KIR3DL3, CDK5RAP2, AVIL, CPA1, SZT2, INTS8, KCNK17, TRPC4, KCNC4, BAD, ACLY, RFPL1, ZNF275, ARID2, HAO2, MPL, CDYL, NAPEPLD, DGLUCY, TPR, C6orf141, TRMT11, SLC25A1, IFT88, CSPG5, DTL, CACNG2, ATR, NPHP4, QKI, CEP164, CHCHD4, FRMD8, ZNF212, VAX1, SCN3A, CACNA1C, TRIM15, EIF4EBP1, TBC1D9B, GTPBP1, CYFIP1, PRPF3, KIAA0408, AHDC1, SERPINB10, RTCA, LPAR3, CELSR2, RHOH, HYOU1, CCDC78, OSBPL10, ID1, PLA2G2F, PRRG4, PRKAG3, TUFT1, CSMD1, AMPD1, BATF2, GFRA3, TEX15, CHDH, RET, HES7, EIF4E2, RGS14, HAMP, WDR33, EFCAB6, FAM43B, TSPAN18, RBM5, IL12RB1, RLF, RRM2B, SLFN12L, RERE, ANAPC5, CD300LG, ETV1, HMGCS1, CCHCR1, NAV2, NRXN3, SIK3, SQSTM1, KRT74, SH2D6, PLAGL2, OR6C68, ADGRA3, EIF4G1, CXCL1, BDP1, QSER1, RNF212B, TOPAZ1, GCNT2, CIROZ, DENND2B, ELFN2, SPDYE4, SOCS1, XIRP1, PRKCA, TOR1AIP2, STARD13, ACSM2B, DNAJC16, SLC35G6, NBEAL2, ZNF335, GAPDH, WDR7, EVA1B, PSEN1, ARHGAP29, ADA2, FOLR2, CEP192, KLF11, RPS18, SS18L2, MICALL1, ADSL, ZFP28, PDE8A, XPO1, PAK1, AHNAK2, CD6, CIAO1, AP1S3, FBXO46, TRIL, KCNH2, COPS7B, WNT9B, FNDC1, LRP1, DTX4, IFI30, SLC35F3, MTA3, AK6, ROBO2, ADAMTSL3, NOS3, TMEM132E, NRG2, PIAS4, CDK13, NKD2, PSMD6, FNBP1, ATP7A, DUS4L, COPA, AGPAT3, COL5A3, HAGH, USP35, TTC16, P4HA1, BFAR, DACH1, ENTPD1, SEPTIN11, CCDC71, DARS2, EPHA10, TENM1, HPF1, ENTREP3, BAZ2B, ZNF521, GBF1, ERCC5, SLC7A8, TIMM10, SRRM4, IRAK1, TUBA1A, CYTH3, AGAP2, BEST2, LEMD3, PTDSS1, AHSG, DOCK9, HPCAL4, SCN8A, NFATC3, HMCN1, SPANXN1, SYNE1, SSH1, CYP2D6, ASB11, CDC42BPG, ERRFI1, BUB1B-PAK6, WDR24, TAF5L, SNAP47, TMEM132B, SYNDIG1, ITGAV, PLA2G6, MUC19, MTMR12, ZNF778, NPPC, EIF2B5, SGSH, KCNJ13, MAP3K6, MRPL14, APOE, EPS8, ACOXL, ZMYM3, RGL3, SEC23A, ASB15, POU2F2, TMEM200A, NCOR1, TRIM66, GNAS, ZSCAN10, CD163, TEKTIP1, ZWILCH, PNLIPRP3, MAP2, TRPM6, ARHGEF11, RGS3, DNAJB2, PSMC5, SYBU, KCNB2, EXD3, DNAH8, ZC3H13, ZBTB22, RADIL, ANK2, ADGRA2, NYNRIN, NEURL1B, KCNJ9, ZNF34, EDF1, LIMK2, CDKL1, DNAH9, USH1G, ARHGEF28, ZSWIM9, DDN, ALKBH5, TOX2, MGAT4A, BCL2L1, PCBP4, NOL8, PARP9, SLIT2, FJX1, BIRC6, GPR45, EML6, ZNF155, ESYT3, IL20RA, XIRP2, GLDN, B3GAT2, LMOD3, VPS45, SLC25A38, PRR22, FBXO33, CEMIP, MYL12B, MAGEE1, ZZEF1, SLC24A1, CDA, INPP5B, CFAP100, VARS1, UST, LAS1L, RIGI, INPP4A, CHMP4B, TBC1D1, R3HDM4, SFXN5, CLCN3, GUCY2C, DMXL1, SLMAP, SLC23A2, C2CD4B, NXF1, MLXIPL, OPLAH, MAPK7, EPS8L2, KIF15, LONRF1, COL4A4, ABCC3, C1QTNF2, NF1, KIAA1549, ADRA1B, SEPTIN3, DCAF12, C1QBP, EDNRB, KRT76, DNHD1, POMT2, ZNF311, UNC13B, CPLANE1, ABCC1, ZCCHC24, MTOR, PDZK1, POLB, HJV, NUDC, CACNA1B, DISP2, ZNF318, EN1, NECTIN4, FAM168B, STARD9, CDYL2, DROSHA, FRMD1, GFRA2, CROCC2, IFI16, ANKRD24, TMEM44, FAM135B, PXDN, PPIE, FMR1, ETNPPL, ADCY1, RILPL1, GPR6, TEP1, IL18BP, IFT54, LHFPL5, TPSG1, NPFF, PRKACB, FYCO1, PLXNA1, MROH2A, PCSK1N, TRAF4, VPS13D, EPGN, RASAL2, KIAA0825, IGSF9B, TCF25, EHD4, DEFB136, ORMDL2, RNF34, GPC2, TGIF2-RAB5IF, TRA2B, ACVR1B, ARID1B, IL11, VAX2, PHC2, NOB1, PXYLP1, ANKS4B, SALL3, RXFP3, KRT6A, MYT1, TADA2A, RCBTB1, DDX55, PRRG2, NDST3, MBD5, ODAD1, ARHGEF2, IGF2R, ZFYVE26, EGF, SYT7, CMTM4, C19orf47, OR1J1, NSD2, SAV1, RIN2, BSN, PPAT, ZNF451, ARMCX1, SLC12A7, KCTD15, PPP2R3C, ZEB1, DNM2, CNTNAP5, PML, SDK2, TPX2, ADAMTS15, LCE4A, ZFP62, SLFN11, IDH1, LENG8, GPBP1L1, TDRD6, ADGRL3, EMSY, C1QTNF4, CD180, MPV17L2, ATXN7L1, GEN1, ARFGAP1, NOX1, TLN1, RYR3, RNF40, PIK3R3, RNF166, C3, ZSCAN12, ANKRD26, RASGRP2, POLD3, UBR4, DCTN4, ARPP21, MEGF11

Column: cd-21-0291_supplementary_table_1_suppst1.xlsx-GBM065_Re-3-HGNC_ID
Caption: Click here for additional data file
Genes (1572): LURAP1, MAN1C1, TJP1, COQ8A, DCTD, MTCL2, CSNK2A2IP, TACR3, COL9A2, TWIST1, PRTFDC1, GPR161, RBM5, MRPS14, KRI1, BAIAP2L2, MRPL24, DENND1C, OTOF, MAX, MICALL1, ABHD17A, RPA2, SDK2, KAZN, RALY, CCDC78, SLC35E1, PRND, YTHDF1, NHSL3, FAT1, PKD1L1, FANCA, CD6, GPR45, TNFSF18, EDNRB, SND1, MUC5B, FOXO6, TRPM6, NFATC3, USP24, ADNP2, VWA1, KMT2C, RPL19, MAGEL2, TOX2, TNR, NUP107, TGIF2-RAB5IF, XDH, PLAGL2, IGF2R, PSMD14, AK6, SACK1E, CUZD1, NEK8, TCF25, DLG5, THOC6, SERPINE1, POLB, GFRA2, SMG7, MAP3K21, TXNDC2, MTSS1, RIN2, YDJC, MUC17, XIRP1, ADAMTS15, ANKRD13D, C8orf82, DGKI, LY9, SGSH, TAMALIN, BAIAP3, PCBP4, HJV, NR2F2, KCTD15, CSMD1, MS4A2, NFIC, WNT9B, OBSCN, GTPBP1, HDLBP, NOS3, ZNF396, OR10A2, TRIM11, ZFP57, AP1S3, GNAS, SHD, PLXNA1, AKAP8L, ITGA2B, DAB2IP, TACC1, IL17RD, SLITRK2, FGF1, BEST2, CHMP4B, EIF4EBP1, PCLO, TUT7, TNNI3K, PCGF3, CYBRD1, TRANK1, ESRP1, SSTR5, PHC2, DHRS2, CDK5RAP2, RNF123, EIF3F, NFKBIB, PPIE, ROBO2, SLFN11, SH2D5, STK32B, EPG5, ELFN2, RHPN1, L3MBTL1, SYNDIG1, MAPK7, DLG4, LIMA1, SMAD1, CCDC120, ZNF439, SLC27A4, MNX1, STRA6, AKAP13, RUNX1, ZMYM3, P2RY14, ADA2, NRF1, KCNQ2, C2CD4B, CBX5, FOLR2, SYNJ2, PREB, CSPG4, BAZ2B, SCN3A, TUBA1A, ARHGEF16, STON2, LLGL1, RASGRP2, ACAN, FBXO42, NOMO1, DLGAP4, LIN9, ARHGAP11A, ATXN2L, NOL4L, ANKRD26, ASB15, RECQL4, FMR1, NFATC1, DNAAF1, KRT76, MDC1, CROCC2, NCKAP1L, IGF2, NHP2, LRP1, SPATS2, PLSCR3, CYTH3, MYO18A, TCF15, CD180, SLU7, CACNA1I, WNT2B, CNGA3, ZBTB33, XAB2, NAPRT, TMEM53, LRRIQ1, TET3, TTN, ACTL6B, METTL23, ADAM28, CIAO1, ITGA7, CACNA1B, DVL3, ALS2, SYNE1, GLI4, ECI1, EP300, P4HA1, NSD2, DPP4, APOE, PCDHGA1, TSPAN18, ATRX, QRICH2, ARGLU1, MTOR, DHRS4, AMPH, ARHGEF9, RXFP3, MYH6, PIGS, MROH1, ZBTB22, PATZ1, INPP4A, PRRT3, ZNF155, EPAS1, NEB, TBC1D1, COL28A1, FOXI3, BCL2L1, TNPO3, TBXT, EML1, AR, PHC1, NFASC, RGPD3, UBQLN4, PKD1, NEFM, ZNF225, ID1, PXDNL, NAA30, PNISR, PXDN, C19orf47, RFC1, TPX2, ZNF451, HES7, LAS1L, LOXL2, PLXNA2, BFSP2, GPC1, ENKD1, PRG3, HNRNPL, KL, ATF4, TMEM121B, SCARA5, RTCA, PIK3CD, ANKRD24, ZNF33A, NRG2, AHCYL2, IL12RB1, GTSE1, RXFP2, ADGRA3, VWA8, ITPR2, EPB41L4B, LCAT, RANBP6, B3GAT2, RYR1, BFAR, PARP12, HDAC2, CAPN10, RYR3, ZNF311, RASAL1, SEMA6B, SLMAP, DIDO1, IPO9, MARS1, AGAP2, FAM13A, TTC16, MYT1, UBQLN1, KLF11, IRAK1, USP49, CEP152, ZNF600, REV3L, SLCO4C1, FCGBP, HSPA2, ZCCHC2, ZNF428, PHYHIPL, EIF4G1, P3H1, FCMR, PRSS35, KCNJ13, DEF6, ATP6V0A2, RNF149, CLMP, ETV1, FLNC, HECTD2, KIR2DL3, UPF2, NAV2, ANAPC5, NOB1, ARMCX6, RBM33, ANKRD11, SERPINB10, DCAF12, NOXRED1, MAP3K12, EPHX3, ARHGEF2, MFHAS1, CDH16, AARS2, ARIH2, NDUFAF1, PCK2, FARP1, SLC6A14, CHST7, IFI30, USH1G, RNF145, NUP210L, ARFGEF2, MFN2, RPS6KA5, PRKDC, PAK1, COL20A1, CPLANE1, MTMR10, SRA1, POLR1A, INHA, STARD13, VPS18, MGAT4C, PCDH12, TMEM44, NRXN3, TBL1X, UBE3C, CACNG6, EP400, EXTL3, CFAP36, CPNE4, TLN1, RIGI, USP36, LURAP1L, QTMAN, PRKACB, OR1J1, UPF1, CYP2D6, RTN3, RERE, C1orf167, ZDHHC7, EPHB3, HERC2, MTA3, FRMPD1, CLPTM1, BIRC6, TOR1AIP2, IKBIP, DACH1, ZNF443, NOTCH4, MED12, MEI4, PSD, AHNAK, PCSK1N, EFCAB6, ZNF318, CFAP100, SLC26A7, MGAT4A, KCNC1, LARGE2, ZNF426, TRIL, IL6, TUBGCP6, CCDC178, SLC11A2, RAB3D, HYOU1, MEGF6, ATP5F1A, MAGEE1, ZWILCH, PON3, LARP1, CENPT, IRF2BP2, PDK4, TGM6, ARHGEF7, IBTK, HPCAL4, PHKB, CCNL2, CAMTA1, SLC24A1, GOLGA6B, NRG1, ZCCHC24, TENT4B, DMWD, NEURL1B, NCOA6, FRMD8, TMEM67, ALX1, ZNF449, ETNPPL, ZNF534, ACLY, PPP2R3B, SPATA4, PSAP, ADSL, CHDH, SNAPC4, ZNG1E, POLD3, BBS4, ATXN7L1, BOP1, APCDD1L, IL10RB, BAD, ZC3H13, TIMELESS, DDI2, RUFY2, KRT222, CLCN3, RD3L, EDF1, PMS1, FDX2, DENND4B, DCTN4, PNPLA5, INTS6L, RAB11FIP3, DMXL1, FUT4, ZFP62, MDP1, BUB1B-PAK6, ZNF107, LMOD3, MBD1, FADS3, MLLT6, ARID1B, SFPQ, NUP37, MSH6, THOC5, ZC3H12D, CLIP2, KDM5C, SNAP47, USF3, CILK1, NRTN, C1QA, ZNF735, SYT7, CLU, EN1, ENPP3, TGM5, REN, LFNG, GTF3C5, PRR35, ZSCAN10, NFE2L1, SPTB, ZNF710, CDC6, ARFGEF3, VTI1B, NYNRIN, ARL6IP4, ITGA3, GBX1, UFL1, F8, SESN2, PLEC, R3HDM4, UTP3, GNA11, DUS1L, ACACA, KLF16, NKD1, FANCG, P4HB, SZT2, ABCC3, TTC17, QSER1, PIGQ, GAPDH, AHCYL1, DPAGT1, DNMT3A, SLFN12L, PXDC1, CPLX1, RPGRIP1L, FAM193B, PRSS50, PRPF3, MTMR3, ADO, KIF2C, SPZ1, ST3GAL4, BLTP2, SRXN1, LCTL, IL20RA, PRAG1, ST7L, SLC23A2, PHKG2, SLCO2A1, ARHGAP23, HEPACAM2, CCNJL, ACVR1B, CRB1, UBR4, TADA2A, APMAP, RDH12, NR2F1, ITGAM, PPP1R12A, DBF4, SPNS1, MPL, OTUD7A, GNPTG, RGS3, CCDC50, CDKN1B, CA12, ATP2C1, BRAF, ZSWIM9, DNAH1, VPS45, RET, ATP7A, FRMPD3, PRRG4, PPP1R21, MMP23B, NKD2, SEPTIN11, INTS2, LRP8, PIK3R3, NDUFAF3, RAD9A, UTY, NCAPG, SV2A, TBC1D9B, NEK10, MTHFSD, RFPL1, GCN1, CPA1, PTGES3L, ACSM2B, CTCFL, ZNF554, NUDC, ZBTB5, CREBBP, ZNF521, PCDHGA2, METTL25, DISP2, CNOT12, DOCK9, SLC35F3, MARCKSL1, CAMKK1, GIPC3, IGFBP1, KIF1B, MUC19, NQO2, SLC9A2, PTDSS1, UBALD2, MST1R, CDH17, PACS1, HSF4, UNC79, CAMSAP2, ARHGEF11, TIMM10, MICAL2, RBL1, PISD, CCHCR1, DOCK10, ENTREP1, EFNB3, SPATA31H1, ROBO4, CDYL, STIM1, PDE8A, EIF4E2, DYRK3, ROBO1, SLC12A7, PPP2R1B, TMEM65, MYO3A, STARD9, NEDD9, ARHGEF28, MYH7, AACS, BTBD7, SLC44A3, HMGCS1, FEM1A, EGF, TUBD1, CCDC57, ZNF394, TRIO, A4GALT, NXPE3, NPR1, ZNF687, SCX, NDST1, QARS1, SATB2, KRTAP10-7, TOX4, SERPINA11, CD209, EIF2B2, FGD6, MROH2B, ACE, OSBPL6, KLHL38, CRAT, PSMD2, ADARB2, TMTC1, RNF34, NPNT, C4orf36, TMEM265, KASH5, CMTM4, ADAM11, LRP6, NPFF, NCAPG2, CHST3, ADAMTSL3, ERRFI1, PAPLN, MEP1B, HIF3A, GDPD1, ATP6V0A1, CDYL2, ESYT3, PRKCE, IL10RA, SEMA4A, XAF1, NOX1, DHX58, LRRC28, CEP164, TGS1, NAPEPLD, GZMM, ASB11, SLC38A1, FMNL2, MPRIP, THAP4, ANKRD44, APPL2, ZNF232, NOD2, TPPP, MXD3, SYNE2, PRXL2A, RHBDD2, ERCC5, KRT6A, ITIH6, BMP1, ZNF34, CDCA2, PRPF19, DICER1, TENM3, C12orf42, DGKH, TOR4A, TOP2A, DDX55, KIF19, MEGF11, TOPBP1, SH2B1, TMEM181, DTX4, ADRA1B, LONRF1, SLC7A8, CLEC16A, RANBP9, HTT, ZNRF2, GLS, RELN, DNAH9, BCORL1, HAO2, CDH26, EML6, KIF15, NDST3, STRN, GRSF1, RAB11FIP1, FYCO1, PIEZO1, DTX1, FOXB1, ZNF746, ZNF778, PXYLP1, HERC6, PRRG2, NCLN, PDZK1, CCDC9B, MAP3K6, EEF1D, LPCAT4, PNPLA3, TMEM200A, MYO16, PLAAT3, FAM135B, CDK13, ODAD1, PPOX, SQSTM1, SESN3, ZNF862, FBXO30, COL5A1, CNPY3, RGL3, LRP11, SCN4A, MLXIPL, PPP2R3C, RHOH, ANKH, GON4L, DGKB, PIAS4, DENND2B, SULT6B1, SFMBT2, PTGR3, SLC39A8, MACF1, CNTNAP5, VPS53, BRPF3, FOLR3, ENTREP3, TRIM15, IFT88, PPP1R15B, CHPF2, TRAT1, ADGRB2, TMX2, JUND, HAPLN3, SLIT1, HINT2, IGSF22, ARPP21, PRKAG3, TRIM66, VAV3, CECR2, CD163, CCDC71, ZNF697, COL5A3, TCF7L1, NLGN2, PNLIPRP3, NECTIN4, MYO10, SH2D6, ZNF880, NR2C2, APOH, PCSK9, PLA2G2F, SPOCD1, USPL1, SMTNL2, AMER2, CSRNP1, VPS13D, HSPH1, NKPD1, SNX21, CALM2, SLAMF8, SHISA7, EFS, SLC25A1, TP53, TPSG1, LSMEM2, BTNL2, IL18BP, ADCY1, NIPAL4, AOX1, TBL3, SULT1C4, SLC39A7, ESRP2, ZNF275, OPLAH, SPSB2, UGT1A7, FAM186A, PLEKHG4B, ZNF576, CCDC149, CEBPA, GLDN, SPEN, HERC1, GUCY2C, POU3F1, C1QL4, RCOR1, RNF40, ACSL3, FZD9, TRIM67, KCNH3, CNOT1, MTHFD1L, PHIP, CIMIP4, THAP5, GGT5, DGLUCY, PRUNE2, NCAM1, FAM43B, EGR3, TYRP1, SOX21, ELP6, CLEC4F, SSH1, EVA1B, CRTAC1, AGAP6, GAREM2, SP8, FLYWCH1, EIF2B5, MYO5C, NR3C2, BIRC2, MECP2, NF1, KDM3B, SERINC1, BICD1, SLC39A4, BDP1, OSBPL10, DST, CGB2, ARHGAP29, RAB40C, PSMC5, RTL1, KLHL5, SOCS1, RPS18, TRA2B, MYL12B, GPR6, TTC24, ZZEF1, ZHX2, EMSY, COL14A1, DSTYK, TRPV2, VPS37C, LEMD3, FRMD3, LNX1, TSHZ1, TENM1, KIAA1549, NR3C1, ABCB11, CYFIP1, CYTH4, SCN8A, UNC45A, ZNF423, EXD3, TIGD5, CCDC110, FJX1, PLIN3, CEMIP, SYBU, AHSG, EMC8, EPHA8, PSTPIP2, KIF4A, ZBTB46, CEP78, MRTFB, FRMD4A, PI4KA, PAK6, CHRNE, HAGH, CAMK2B, IMPDH2, FOS, PPP1R13L, PLXNC1, TRIM41, DSC2, LENG8, ARC, VARS1, CST6, RFXANK, PRR22, ADM, ATG2A, GNL2, FNDC1, NIP7, DDN, NPPC, ARHGAP5, KRT34, C1QTNF2, CAPZA1, GPR108, CSMD2, NOTCH1, ELF4, PTPDC1, TPCN1, TFG, OSMR, IDH1, KIF1A, COX5A, MIB1, KCNH2, NFKB1, ANXA6, FAHD2A, UNC13B, SLC35C1, DELE1, ZBTB9, MYH9, OR1L4, SLC13A5, EHD1, ZNF197, PRSS23, TOPAZ1, PLEKHA8, KLHDC1, TINF2, ABHD16A, COPA, DNHD1, MRPL17, DYNC1H1, OR6C68, CCDC17, GDF15, ZAP70, FAS, ACAA1, STARD7, DNM2, DROSHA, EPC1, VAX2, ALPK3, NOL8, MAP1LC3A, SPANXN1, RASAL3, IVL, ADAM22, VIRMA, ANKFN1, HECTD4, MCMBP, CBX4, MLH3, PNLDC1, RUVBL2, ALKBH5, B4GALT6, NEDD4L, ST6GALNAC2, GCNT2, NXF1, RGS14, RFX7, PTPRM, TUB, DEFB136, KCNK17, XPC, LAMA5, TRAF4, FASLG, CEP72, TPR, SLC15A3, TARBP1, LMO7, OPA3, GJC2, PRKD2, AJUBA, COPB2, POU2F2, CELSR2, ZMAT5, RDH5, IL11, CEP192, LTBP3, CCDC7, KLHL25, RAB10, MAP2, BSN, ARFGAP1, PSMD6, PCDHGC4, LTBP1, MROH2A, KCNC4, MYO9B, RADIL, ARMCX1, CMTM7, BCL2L2, CDKL1, WDR33, AIMP1, XIRP2, SPATC1L, TEX15, RRM1, CCDC177, ITGAV, NANS, NDFIP2, HK2, GBF1, PLA2G3, H2BC14, NELL2, RYR2, SFXN5, FRMD1, PALB2, OCA2, ABHD15, RBCK1, SLF2, RRM2B, GFRA3, KCNJ9, FRS2, DDR1, SERPINB6, KRT74, PALD1, FBLN5, EPS15L1, RBFOX3, PML, ANK2, SS18L2, KIF7, DAPP1, LRP3, C1QBP, ZFYVE26, MAP4K4, SAV1, RCBTB1, RBFOX2, LIMK2, XPO4, DNAI3, ACSS3, CENPV, VWA5B2, NDUFAF2, KIAA0408, DNAJC16, EPS8, PCNX4, KANK1, ATXN7, ATM, FADS2, COPS7B, NBEAL2, CASKIN1, SUGCT, LPL, OR5K1, CCM2, TIMP3, DNAJC1, REV1, LHX2, RNF166, SIRAL1, BRD8, FAT2, SALL3, PSEN1, PPAT, GIT2, SLC22A8, ALDH2, ADGRF3, OBP2B, SPECC1, TUFT1, GLB1L2, CGAS, DDX41, GUCY1A1, DRC5, SLIT2, KANSL1, AASS, KANSL2, LMNA, HTR6, ZNF287, FBXO33, TNS1, DNAH11, RLF, POMT2, USP35, C1QTNF4, SIX2, TESMIN, PTPRA, KLHL22, AGAP1, ZKSCAN7, STK11, MLF1, PEX6, ZC3H12A, GALNTL6, LRRK1, EPS8L2, GABRG2, IMPDH1, VIPAS39, PRKCA, CRYBG1, KIR3DL3, PPP1R18, CEP250, GON7, SPR, CILP2, FAM168B, DNAJB2, MAP1B, DYNC2I1, PRKAA2, CCKBR, ATF6B, HPF1, AVIL, MAGI2, GALE, CEP19, ADAM8, NAV1, TPM4, TNFRSF10D, ABCC1, LPAR3, FNBP1, CYP2J2, CACNA1C, DDX27, ALOX15B, DZIP1L, SUV39H2, WDR7, CDH4, MRPL37, LTF, MRPL14, INTS8, OR2M4, MTMR12, HMCN1, TAB2, MBD5, SPDYE4, MINAR1, ATR, LIPE, ZNF382, DUS4L, CDC42BPG, IFT54, ST6GALNAC5, SRRM4, KLHL23, OIT3, CD81, PUM1, SEPTIN3, UPP1, LAMP2, MCMDC2, HAMP, ARID2, MAP3K20, PARP8, CEP131, NBAS, CD33, PCDHA1, HVCN1, CFAP74, AHDC1, QKI, PNKD, FHIP2A, AMPD1, SNAPC2, NIBAN2, ERBB2, ZNF212, H1-2, PCK1, HNRNPC, SEC14L3, TNN, CTTNBP2, FAM120B, INPP5B, HNRNPU, FYB1, PPP2R2C, MYLK2, TRPC4, CLIC2, UNC13C, SBNO2, IGSF9B, ZFP28, BUB1B, INPPL1, MCFD2, FRMPD2, HCN4, ZNF629, NTN1, TRAPPC14, TMEM132E, FGD5, OR7C1, ARID1A, DARS2, CNMD, BCL7B, F10, C11orf16, UBIAD1, MGA, LRP10, DNAH2, CELSR3, SLC25A38, SLC2A7, EPHB2, DPYSL2, SEZ6L, ENTPD1, LRTM2, TIMD4, ADORA1, CDC42BPB, LRRC74A, NPIPB15, PARP9, SLC24A4, ZNRF3, UST, PLXNB2, MTHFD1, FKBP4, TCP11L2, MAPK13, GEN1, ALPK1, MGAM, R3HDM1, GSE1, PELP1, CFAP65, GPC2, MED30, REXO1, VANGL2, FER1L5, TMCO1, AFF2, ZSCAN12, CD300LG, TRMU, UACA, KCNIP1, TMEM132B, CHRNA2, EGFLAM, SMPD3, NWD1, TAF5L, PPP1R12C, KLHDC7A, CSPG5, KCNA2, TIFAB, TFR2, LHFPL5, COL4A4, ZXDB, SIK3, TAF1, CHD4, RIPOR2, SENP6, FAAP100, GPBP1L1, G6PC3, PNPLA2, WNK2, GPM6B, SLC9A3, CXADR, EPHA1, KIAA0825, ZEB1, SPATA31F1, CACNG2, LCE4A, DNAH8, SHISA9, AHNAK2, NPTXR, RNF212B, ANKS4B, RTL10, VPS9D1, EHD4, RPL3, C3, AEBP2, SCAF8, PBX2, TDRD6, PNPT1, DLK2, BARHL2, ZFYVE16, SLFNL1, OR10V1, NUP98, PAWR, NR1D1, WDR24, RASAL2, PACS2, BTD, FES, ZNF853, RAB6A, TRMT11, MAST2, TIMP2, TAF6, FAM171A2, SEC23A, CDA, FEN1, IFI16, RASGRF1, PGM2L1, ARFGEF1, SMOC1, TKFC, TEKTIP1, RANBP2, MPV17L2, BATF2, EPGN, SLC2A8, KCNB2, VAX1, ZNF142, EPHA10, PRKD1, PCOLCE, KMT2B, CUL4B, CXCL1, TIPARP, ADGRA2, ILRUN, ZFYVE28, EMILIN2, ADGRL3, FRAS1, DTL, SLC38A2, CHCHD4, ENDOV, LRRC8E, ZNF490, ANK3, AGPAT3, FBXO46, UGGT2, NRDC, CCR8, CNTN1, SRF, RASSF10, CIROZ, RILPL1, DEGS1, ARMC2, TMTC4, XPO1, PACRG, ATXN2, ORMDL2, ACOXL, SLC35G6, C6orf141, ZNF335, UFSP1, PLA2G6, ITIH3, ACACB, TEP1, NCOR1, SLITRK5, MCC, PANO1, NPHP4, SETDB2, SLC10A2, C19orf44, XYLT1
